Paper: PMC12246618 (part 1 of 2)
Source: Rummagene, which extracts columns of genes from supplementary tables. Genes are given as human symbols even where the study used another organism, and not in the table's order.

Column: mmc7.xlsx-Sheet1-Supplementary_Table_2_m6A-modified_transcripts_from_m6A_RIP-Seq_and_METTL3-regulated_transcripts_from_RNA-Seq_in_GSCs_with_METTL3_silencing_compared_to_the_control
Genes (1382): A2M AARS1 AATF ABCA1 ABCA2 ABCA3 ABCC1 ABCF1 ABCF3 ABL1 ABR ACAD9 ACADVL ACAP3 ACIN1 ACLY ACO2 ACTB ACTG1 ACTN4 ACVR1B ADAM17 ADAMTS7 ADAR ADD1 ADGRA3 ADGRB1 ADGRB2 ADGRE5 ADGRG1 ADGRL1 ADM ADPGK AEBP1 AFDN AFF1 AGAP9 AGRN AGT AHI1 AHSA1 AKAP10 AKAP8L AKAP9 AKNA AKT1 AKT2 ALDOA ALDOC ALKBH2 ALKBH5 AMFR ANAPC2 ANAPC7 ANGPTL4 ANKFY1 ANKHD1 ANKIB1 ANKRD11 ANKRD13B ANKRD13D ANKRD20A1 ANKRD36 ANKRD36C ANKRD52 ANKZF1 ANO8 ANP32B ANXA6 AP2A2 AP2M1 AP3D1 APBA2 APBB3 APEX1 APLN APLP2 APMAP APOE APP ARAF ARC ARF1 ARFGAP1 ARHGAP17 ARHGAP21 ARHGAP23 ARHGAP32 ARHGAP39 ARHGDIA ARHGEF10 ARHGEF2 ARL4C ARMCX3 ARPC3 ARPC4 ARRDC3 ARRDC4 ARVCF ASAP1 ASNS ASXL1 ATF4 ATF6B ATG4B ATG4D ATG9A ATN1 ATP1A1 ATP1B2 ATP2A2 ATP2B1 ATP2B4 ATP5F1B ATP5MC2 ATP6V0E2 ATP6V1G1 ATP8B2 ATXN2L AUP1 AUTS2 B3GAT3 B4GALNT1 B4GALNT3 B4GALNT4 B4GALT2 B4GAT1 BAALC BAG6 BAHCC1 BAIAP3 BCAN BCAP31 BCAR1 BCKDK BCL2L12 BCL2L2 BCL3 BCL6 BCORL1 BEX3 BEX4 BGN BHLHE40 BIRC6 BLTP2 BMP1 BNIP3 BPTF BRD2 BRD4 BRF1 BRSK2 BSG BTBD2 BTF3 BTN3A1 BTN3A2 BUD23 C10orf90 C11orf24 C1QL1 C1orf159 C20orf96 C6orf62 CA12 CA9 CABIN1 CACNA1H CADM4 CALM3 CALR CALU CANX CAPN1 CAPN15 CAPN2 CAPN5 CAPNS1 CAPRIN2 CAPZB CARD19 CARM1 CASC3 CASKIN1 CBARP CBS CBX6 CC2D1A CCAR2 CCDC14 CCDC188 CCDC57 CCDC74A CCDC74B CCDC85B CCDC88A CCDC93 CCNI CCNL1 CCNL2 CCT3 CCT6A CD151 CD276 CD320 CD70 CD74 CD9 CD99L2 CDC123 CDC25B CDC34 CDC37 CDC42BPB CDH2 CDH24 CDK10 CDK5RAP3 CECR2 CELSR1 CELSR2 CEP152 CEP170B CERS4 CHAF1A CHD1 CHD2 CHD7 CHD8 CHERP CHMP1A CHPF CHTF18 CIC CIRBP CIT CIZ1 CKB CLASP1 CLCN7 CLIC1 CLIP2 CLK1 CLSTN1 CLU CNBP CNOT12 CNPY3 CNTFR CNTNAP1 CNTROB COG7 COL11A1 COL2A1 COL6A1 COL6A2 COL9A3 COLGALT1 COPA COPG1 COPS6 CORO1C CORO2B COX6A1 COX8A CPM CPXM1 CREB3L4 CREBBP CRIP2 CRKL CRMP1 CS CSAD CSK CSNK1D CSNK1E CSNK1G2 CSPG4 CSRNP1 CTDNEP1 CTDSP2 CTIF CTNNA1 CTNNB1 CTSB CTSD CTTN CXXC1 CYB5R3 CYBC1 CYP51A1 D2HGDH DAD1 DAPK3 DAZAP1 DBN1 DCAF8 DCAKD DCLK2 DDB2 DDIT4 DDOST DDR1 DDTL DDX11 DDX17 DDX23 DDX39A DDX39B DDX3X DDX41 DDX42 DDX5 DDX55 DDX56 DEAF1 DECR2 DEF8 DENND4B DENND5A DGKZ DHCR7 DHX15 DHX34 DHX38 DHX40 DIP2A DIPK1B DKC1 DLG4 DLG5 DLL1 DLL3 DMPK DMWD DNAJB1 DNASE2 DNM1 DNMT1 DOCK6 DOT1L DPH1 DPH7 DPM2 DRAP1 DRC4 DST DUS1L DVL3 DYNC1H1 DYNC2I2 EBF4 EDF1 EEF1A1 EEF1A2 EEF1B2 EEF2 EFNA3 EFTUD2 EGR1 EHMT2 EID1 EIF3A EIF3B EIF3E EIF3I EIF4A1 EIF4A2 EIF4B EIF4G1 EIF4H EIF5A ELOA EMC1 EMD EME1 EML4 EMP3 ENG ENO1 ENO2 ENTPD6 EP300 EP400 EPHA3 EPHB3 EPN2 ERF ERH ERP29 ETF1 EVC EWSR1 EXOC7 EXOSC4 EZH1 FAAP100 FADS1 FADS2 FAM133B FAM13A FAM171A2 FAM193A FAM193B FAM20C FAM53C FANCA FASN FASTK FBL FBLN1 FBXL12 FBXO17 FBXO31 FBXO42 FBXO7 FDFT1 FEM1C FGFBP3 FGFR1 FGFRL1 FHIP2B FKBP10 FKBP8 FKBP9 FLNA FLNB FLOT1 FLOT2 FNBP4 FNDC3A FOS FOXK2 FOXO6 FSCN1 FTH1 FTL FURIN FYN G6PD GAA GABARAPL1 GABBR1 GAD1 GADD45A GANAB GAPDH GATAD1 GBA1 GBA2 GCN1 GDF15 GDI1 GGA1 GGA2 GGA3 GGT7 GIGYF1 GIT1 GLG1 GLT8D1 GNA11 GNB2 GNPTG GOLGA2 GOLGA8A GOLGA8B GOLGB1 GOLM1 GPC1 GPC2 GPR108 GPR162 GPRC5B GPSM1 GRAMD1A GRAMD4 GRB10 GRINA GRK2 GRN GSS GSTT2B GTF3C1 GTF3C2 GTPBP2 GUK1 GYS1 H1-0 H1-10 H2AX HARS2 HCFC1 HCN2 HDAC1 HDAC3 HDAC7 HDGF HDHD5 HES1 HES4 HEXB HGS HGSNAT HIF1A HIP1R HIPK2 HIRA HJURP HK1 HK2 HLA-A HLA-B HLA-C HLA-E HMGCR HMGCS1 HMGXB3 HMX1 HNRNPA1 HNRNPA2B1 HNRNPA3 HNRNPC HNRNPH1 HNRNPH3 HNRNPK HNRNPL HNRNPU HNRNPUL1 HOXA4 HOXC10 HOXD10 HOXD11 HOXD9 HPRT1 HPS4 HRAS HS6ST1 HSF1 HSF4 HSP90AA1 HSP90AB1 HSP90B1 HSPA1B HSPA5 HSPA9 HSPB1 HSPG2 HTRA1 HUWE1 ICAM5 ID4 IDS IER2 IER5L IFNGR2 IGF1R IGF2BP2 IGFBP2 IGFBP5 IGSF8 IGSF9B IKBKB IKBKG ILF3 INF2 INPPL1 INSIG1 INTS1 INTS3 IP6K2 IRF3 ISYNA1 ITGA3 ITGA5 ITGA7 ITGB1 ITM2C ITPRID2 IVD IWS1 JAG2 JAM3 JMJD8 JUN JUNB JUND KANK1 KANSL3 KAT2A KBTBD2 KCNF1 KDELR1 KDELR2 KDM2A KDM2B KDM3A KDM4B KDM5C KDM6B KIAA0319L KIF1A KIFC2 KLHDC3 KLHDC8A KLHL17 KMT2A KMT2B KMT2C KMT2D KMT2E KMT5A KMT5C KPNB1 KRABD3 KRI1 L1CAM LAMA5 LAMB1 LAMB2 LARP1 LBR LDB1 LDHB LDLR LDLRAD3 LDOC1 LENG8 LGALS1 LGALS3BP LINGO1 LMAN2 LMBR1L LMNA LMNB2 LONP1 LOXL2 LPAR2 LPCAT1 LPIN1 LRFN4 LRP1 LRP4 LRP5 LRRC37A LRRC37A2 LRRC4B LRRC59 LRRC75B LRRD1 LSM14A LTBP3 LTBP4 LUC7L LUC7L2 LY6E LZTR1 MACF1 MAGED2 MAMLD1 MAN1B1 MAN2A2 MAP1B MAP2K7 MAP3K4 MAPK12 MAPK15 MAPK8IP3 MARCKSL1 MARF1 MARK3 MAST1 MAST2 MAT2A MATCAP1 MAX MAZ MBOAT7 MBTPS1 MCAM MCM3AP MCRS1 MDFI MDK MDM4 MED10 MED13L MED24 MEGF8 MEIS1 METTL26 MFGE8 MFN2 MGAT5B MGRN1 MICAL3 MICALL2 MIDEAS MIDN MIF MINK1 MKRN1 MLC1 MLEC MLLT6 MLST8 MLXIP MMP17 MMP2 MOGS MORF4L2 MOV10 MPG MRC2 MRPL16 MRPL55 MRPS26 MRTFA MSI1 MSMO1 MSN MTA1 MTA2 MTCH1 MTF2 MTMR4 MTR MTSS2 MXD1 MYCN MYDGF MYO10 MYO18A MYO1B MYO9B MYRF NAB2 NACA NADSYN1 NAT10 NAT14 NCAM1 NCAN NCKAP5L NCKIPSD NCLN NCOR1 NCOR2 NCS1 NDRG1 NDRG2 NDRG4 NDUFA7 NDUFB7 NDUFS5 NEK6 NELFB NELFCD NES NFE2L1 NFIC NFIX NFRKB NIBAN2 NIPSNAP1 NISCH NKRF NLGN2 NME4 NOB1 NOL3 NOL4L NOMO1 NOMO2 NOMO3 NONO NOP56 NOP58 NOTCH1 NOTCH2 NOTCH3 NPDC1 NPIPB5 NPM1 NR2F6 NRBP2 NRDC NRM NRN1 NSMF NSUN2 NT5C2 NT5C3A NUCB1 NUCLEOLIN NUMA1 NUMBL NUP153 NUP210 NUP50 OAZ1 OBSL1 OGA OGDH OGFR OGT OS9 OSBPL2 OST4 OXSR1 P3H3 P3H4 P4HA2 P4HB PABPC1 PABPN1 PACSIN2 PAGR1 PAM16 PAN3 PAQR6 PAXBP1 PCBP1 PCBP2 PCBP4 PCDHGC3 PCED1A PCIF1 PCOLCE PCOLCE2 PCSK1N PCSK6 PDCD11 PDCD5 PDE7A PDE8A PDGFA PDGFRA PDIA4 PDIA6 PDK3 PDLIM1 PDP1 PDZD4 PEBP1 PER1 PFKFB4 PFKL PFKP PFN1 PGAM1 PGGHG PGK1 PHC1 PHC2 PHF19 PHF2 PHF21B PHLDB1 PHRF1 PI4KA PIAS2 PIEZO1 PIGT PIK3C2A PIM3 PIP5K1A PIP5K1C PISD PITPNM2 PKD1 PKM PLBD2 PLCG1 PLD3 PLEC PLEKHA4 PLEKHG2 PLEKHH1 PLEKHH3 PLIN3 PLOD1 PLOD3 PLXNA1 PLXNA3 PLXNB1 PLXNB2 PLXNB3 PLXND1 PMP2 PMS2 PNRC1 PODXL PODXL2 POGZ POLD2 POLDIP2 POLG POLRMT POM121 POM121C POMGNT1 POP7 POR PPAN PPDPF PPFIA4 PPP1CA PPP1R14B PPP1R15A PPP1R16A PPP1R18 PPP1R9B PPP4R3A PPP6R2 PPP6R3 PPWD1 PRDX5 PRKCD PRKCSH PRKD2 PRKRIP1 PRMT1 PRPF3 PRPF6 PRPF8 PRR36 PRR7 PRRC2A PRRC2B PRRC2C PRRT2 PSAP PSMA7 PSMB7 PSMD13 PSMD4 PSRC1 PTBP1 PTK2 PTK7 PTMA PTMS PTN PTP4A3 PTPN12 PTPN13 PTPN23 PTPRF PTPRS PTPRZ1 PTTG1IP PUM1 PVR PXDN PXN PYGB PYGL QRICH1 QSOX2 R3HDM2 R3HDM4 RAB11B RAB1A RAB1B RAB7A RABAC1 RAC1 RACK1 RAD52 RAD9A RAF1 RAI1 RALGDS RAN RANBP2 RANBP3 RANBP9 RARA RASA3 RB1CC1 RBBP6 RBCK1 RBM10 RBM14 RBM33 RBM5 RBM6 RBMX2 RBPJ RCN3 RCOR3 RDH11 REEP2 REEP4 RELA REPIN1 REV3L RGS10 RGS12 RGS16 RHBDF1 RHPN1 RIMKLB RNF10 RNF126 RNF157 RNF19A RNF213 RNF5 RNH1 ROBO1 RP9 RPL10A RPL13A RPL3 RPL4 RPL7A RPL8 RPLP0 RPN2 RPS12 RPS16 RPS3 RPS6 RPS6KB1 RPS8 RRAS RRBP1 RSAD1 RSRC2 RTL8A RTL8C RTN4 RTN4R RUSF1 S100A11 SAFB2 SALL1 SAPCD1 SARAF SBF1 SCAF11 SCAF8 SCAP SCARA3 SCARB1 SCARF2 SCD SCFD2 SCMH1 SCRIB SDC3 SDF2L1 SDF4 SEC16A SEC31A SEC61A1 SECISBP2L SELENON SEMA3A SEMA4B SEMA4C SERPINE1 SERPINF1 SERPINH1 SET SETD5 SETDB1 SF3A2 SF3B5 SFMBT2 SGSH SGSM2 SGTA SHC1 SHC2 SHISA5 SHTN1 SIK3 SIL1 SIN3A SIN3B SIPA1L1 SIPA1L3 SLC12A4 SLC12A7 SLC20A1 SLC22A17 SLC25A23 SLC25A29 SLC25A32 SLC25A36 SLC25A37 SLC25A39 SLC26A6 SLC29A1 SLC29A2 SLC29A4 SLC2A1 SLC2A3 SLC2A4RG SLC35E2B SLC38A10 SLC39A1 SLC3A2 SLC43A1 SLC44A2 SLC4A2 SLC4A3 SLC6A6 SLC6A8 SLC75A1 SLC7A5 SLCO4A1 SLIT1 SLITRK2 SMAD3 SMARCA1 SMARCA4 SMARCC2 SMARCD3 SMCHD1 SMG1 SMG5 SMN1 SMO SMOC1 SMOX SMPD4 SMS SNAPC4 SNRNP200 SNRNP70 SNRPB SOCS3 SOD3 SOX13 SOX2 SOX4 SPARC SPEG SPINDOC SPPL2B SPRED2 SPTBN1 SPTBN2 SQLE SQSTM1 SREBF1 SREBF2 SREK1 SRGAP2 SRM SRP14 SRPK2 SRPRA SRRM1 SRRM2 SRRT SRSF1 SRSF11 SRSF2 SRSF5 SRSF6 SSBP3 SSBP4 STARD3 STARD9 STAU1 STIP1 STK11IP STK36 STMN3 STRADA STRAP STRN4 STUB1 STX10 STX16 STXBP1 SULF2 SUMF2 SUMO1 SUN1 SURF4 SUZ12 SV2A SYMPK TAF15 TAF1C TAF1D TAGLN2 TAGLN3 TAPBP TBC1D14 TBC1D9B TBCB TBX1 TCEAL3 TCERG1 TCF20 TCF25 TCF3 TCF4 TCP1 TEAD3 TELO2 TENT4A TERF2IP TESK1 TFIP11 TGFB1 TGS1 THAP4 THOC2 TIMP1 TIMP2 TLK1 TLN1 TM9SF4 TMBIM6 TMED9 TMEM178A TMEM259 TMEM44 TMEM8B TMEM9 TMSB10 TMUB1 TNC TNFRSF10B TNFRSF1A TNIP1 TNK2 TNPO2 TNRC18 TNRC6A TNS2 TOB1 TOMM20 TP53 TPI1 TPM2 TPP1 TRA2A TRABD TRAF4 TRAF7 TRAK1 TRAP1 TRAPPC6A TRIB2 TRIM28 TRIO TRIR TRO TROAP TRPC4AP TRRAP TSC1 TSC22D4 TSEN54 TTC28 TTC3 TTYH3 TUBA1A TUBA1B TUBB TUBB2A TUBB2B TUBB3 TUBB6 TUBG1 TUBG2 TUBGCP6 TUFM TUG1 TULP3 TUT4 TXNIP TYK2 U2AF2 UAP1L1 UBA1 UBALD1 UBALD2 UBAP2L UBC UBE2G2 UBE2H UBE2O UBR5 UCHL1 ULK1 UNC13A UPF1 UQCRC1 URGCP USF1 USP10 USP11 USP22 USP32 USP34 USP36 USP5 USP54 USP7 UVSSA VCAN VDAC3 VEGFA VEGFB VEZT VGF VIM VKORC1 VMP1 VPS39 VPS51 VPS8 WASHC2C WBP1 WBP2 WDR43 WDR45B WDR54 WDR6 WDR74 WDR75 WDR90 WDR91 WIPI2 WSB1 XPO1 XPO6 XYLT2 YBX1 YEATS2 YJU2B YLPM1 YTHDF2 YWHAG YY1AP1 ZBTB17 ZBTB35 ZC3H15 ZC3H7A ZDHHC8 ZFP36L1 ZFP36L2 ZKSCAN1 ZMAT1 ZMIZ1 ZMIZ2 ZMYND8 ZNF12 ZNF121 ZNF146 ZNF160 ZNF276 ZNF292 ZNF3 ZNF316 ZNF317 ZNF395 ZNF410 ZNF449 ZNF462 ZNF532 ZNF609 ZNF638 ZNF76 ZNF827 ZNF862 ZSCAN18 ZSWIM6 ZSWIM8 ZYX

Column: mmc11.xlsx-Sheet1-Supplementary_Table_6_m6A-modified_transcripts_from_m6A_RIP-Seq_in_GSCs_with_METTL3_silencing_compared_to_the_control
Genes (1449): A2M AARS1 AATF ABCA1 ABCA2 ABCA3 ABCC1 ABCF1 ABCF3 ABHD11 ABL1 ABR ACAD9 ACADVL ACAP3 ACIN1 ACLY ACO2 ACTB ACTG1 ACTN4 ACVR1B ADAM17 ADAMTS7 ADAR ADD1 ADGRA3 ADGRB1 ADGRB2 ADGRE5 ADGRG1 ADGRL1 ADM ADPGK AEBP1 AFDN AFF1 AGAP9 AGRN AGT AHI1 AHSA1 AIMP2 AKAP10 AKAP8L AKAP9 AKNA AKT1 AKT2 ALDOA ALDOC ALKBH2 ALKBH5 AMFR ANAPC2 ANAPC7 ANGPTL4 ANKFY1 ANKHD1 ANKHD1-EIF4EBP3 ANKIB1 ANKRD11 ANKRD13B ANKRD13D ANKRD20A1 ANKRD36 ANKRD36B ANKRD36C ANKRD52 ANKZF1 ANO8 ANP32B ANXA6 AP2A2 AP2M1 AP3D1 AP4M1 APBA2 APBB3 APEX1 APLN APLP2 APMAP APOE APP ARAF ARC ARF1 ARFGAP1 ARHGAP17 ARHGAP21 ARHGAP23 ARHGAP32 ARHGAP39 ARHGDIA ARHGEF10 ARHGEF2 ARL4C ARMCX3 ARPC3 ARPC4 ARPC4-TTLL3 ARRDC3 ARRDC4 ARVCF ASAP1 ASNS ASXL1 ATF4 ATF6B ATG4B ATG4D ATG9A ATN1 ATP1A1 ATP1B2 ATP2A2 ATP2B1 ATP2B4 ATP5F1B ATP5MC2 ATP6V0C ATP6V0E2 ATP6V1G1 ATP8B2 ATXN2L AUP1 AUTS2 B3GAT3 B4GALNT1 B4GALNT3 B4GALNT4 B4GALT2 B4GAT1 BAALC BABAM1 BAG6 BAHCC1 BAIAP3 BCAN BCAP31 BCAR1 BCKDK BCL2L12 BCL2L2 BCL2L2-PABPN1 BCL3 BCL6 BCORL1 BEX3 BEX4 BGN BHLHE40 BIRC6 BLTP2 BMP1 BNIP3 BOLA2B BPTF BRD2 BRD4 BRF1 BRSK2 BSG BTBD2 BTF3 BTN3A1 BTN3A2 BUD23 C10orf90 C11orf24 C1QL1 C1orf159 C20orf96 C6orf62 CA12 CA9 CABIN1 CACNA1H CADM4 CALM3 CALR CALU CANX CAPN1 CAPN15 CAPN2 CAPN5 CAPNS1 CAPRIN2 CAPZB CARD19 CARM1 CASC3 CASKIN1 CBARP CBS CBX6 CC2D1A CCAR2 CCDC14 CCDC188 CCDC57 CCDC74A CCDC74B CCDC85B CCDC88A CCDC93 CCNI CCNL1 CCNL2 CCT3 CCT6A CD151 CD276 CD320 CD70 CD74 CD9 CD99L2 CDC123 CDC25B CDC34 CDC37 CDC42BPB CDH2 CDH24 CDK10 CDK5RAP3 CECR2 CELSR1 CELSR2 CEP152 CEP170B CERS4 CFAP20 CHAF1A CHD1 CHD2 CHD7 CHD8 CHERP CHMP1A CHPF CHTF18 CHURC1-FNTB CIC CIRBP CIT CIZ1 CKB CLASP1 CLCN7 CLIC1 CLIP2 CLK1 CLSTN1 CLU CNBP CNOT12 CNPY2 CNPY3 CNTFR CNTNAP1 CNTROB COG7 COL11A1 COL2A1 COL6A1 COL6A2 COL9A3 COLGALT1 COPA COPG1 COPS6 CORO1C CORO2B CORO7 COX6A1 COX8A CPM CPXM1 CREB3L4 CREBBP CRIP2 CRKL CRMP1 CS CSAD CSK CSNK1D CSNK1E CSNK1G2 CSPG4 CSRNP1 CTDNEP1 CTDSP2 CTIF CTNNA1 CTNNB1 CTSB CTSD CTTN CXXC1 CYB5R3 CYBC1 CYP51A1 D2HGDH DAD1 DAP3 DAPK3 DAZAP1 DBN1 DCAF8 DCAKD DCLK2 DDB2 DDIT4 DDOST DDR1 DDTL DDX11 DDX17 DDX23 DDX39A DDX39B DDX3X DDX41 DDX42 DDX47 DDX5 DDX55 DDX56 DEAF1 DECR2 DEF8 DENND4B DENND5A DGKZ DHCR7 DHX15 DHX34 DHX38 DHX40 DIP2A DIPK1B DKC1 DLG4 DLG5 DLL1 DLL3 DMAC2 DMPK DMWD DNAJB1 DNASE2 DNM1 DNMT1 DOCK6 DOT1L DPH1 DPH7 DPM2 DRAP1 DRC4 DST DUS1L DVL3 DYNC1H1 DYNC2I2 EBF4 EDF1 EEF1A1 EEF1A2 EEF1B2 EEF1G EEF2 EFNA3 EFTUD2 EGR1 EHMT2 EID1 EIF3A EIF3B EIF3C EIF3CL EIF3E EIF3I EIF4A1 EIF4A2 EIF4B EIF4G1 EIF4H EIF5A ELOA EMC1 EMD EME1 EML4 EMP3 ENG ENO1 ENO2 ENTPD6 EP300 EP400 EPHA3 EPHB3 EPN2 ERF ERH ERP29 ETF1 EVC EWSR1 EXOC7 EXOSC4 EZH1 FAAP100 FADS1 FADS2 FAM133B FAM13A FAM156A FAM156B FAM171A2 FAM193A FAM193B FAM20C FAM53C FANCA FASN FASTK FBL FBLN1 FBXL12 FBXO16 FBXO17 FBXO31 FBXO42 FBXO7 FDFT1 FEM1C FGFBP3 FGFR1 FGFRL1 FHIP2B FKBP10 FKBP8 FKBP9 FLNA FLNB FLOT1 FLOT2 FNBP4 FNDC3A FOS FOXK2 FOXO6 FSCN1 FTH1 FTL FURIN FYN G6PD GAA GABARAPL1 GABBR1 GAD1 GADD45A GANAB GAPDH GATAD1 GBA1 GBA2 GCN1 GDF1 GDF15 GDI1 GGA1 GGA2 GGA3 GGT7 GIGYF1 GIT1 GLG1 GLT8D1 GNA11 GNB2 GNPTG GOLGA2 GOLGA8A GOLGA8B GOLGB1 GOLM1 GP1BB GPC1 GPC2 GPR108 GPR162 GPRC5B GPSM1 GRAMD1A GRAMD4 GRB10 GRINA GRK2 GRN GSS GSTT2 GSTT2B GTF2I GTF3C1 GTF3C2 GTPBP2 GUK1 GYS1 H1-0 H1-10 H2AX HAPSTR1 HARS1 HARS2 HCFC1 HCN2 HDAC1 HDAC3 HDAC7 HDGF HDHD5 HES1 HES4 HEXB HGS HGSNAT HIF1A HIP1R HIPK2 HIRA HJURP HK1 HK2 HLA-A HLA-B HLA-C HLA-E HMGCR HMGCS1 HMGXB3 HMX1 HNRNPA1 HNRNPA2B1 HNRNPA3 HNRNPC HNRNPH1 HNRNPH3 HNRNPK HNRNPL HNRNPU HNRNPUL1 HOXA4 HOXC10 HOXD10 HOXD11 HOXD9 HPRT1 HPS4 HRAS HS6ST1 HSF1 HSF4 HSP90AA1 HSP90AB1 HSP90B1 HSPA1A HSPA1B HSPA5 HSPA9 HSPB1 HSPG2 HTRA1 HUWE1 ICAM5 ID4 IDS IER2 IER5L IFNGR2 IGF1R IGF2BP2 IGFBP2 IGFBP5 IGSF8 IGSF9B IKBKB IKBKG ILF3 INF2 INPPL1 INSIG1 INTS1 INTS3 IP6K2 IRF3 ISYNA1 ITGA3 ITGA5 ITGA7 ITGB1 ITM2C ITPRID2 IVD IWS1 JAG2 JAM3 JMJD8 JUN JUNB JUND KANK1 KANSL3 KAT2A KBTBD2 KCNF1 KDELR1 KDELR2 KDM2A KDM2B KDM3A KDM4B KDM5C KDM6B KIAA0319L KIF1A KIFC2 KLHDC3 KLHDC8A KLHL17 KLRC4-KLRK1 KLRK1 KMT2A KMT2B KMT2C KMT2D KMT2E KMT5A KMT5C KPNB1 KRABD3 KRI1 L1CAM LAMA5 LAMB1 LAMB2 LARP1 LBR LDB1 LDHB LDLR LDLRAD3 LDOC1 LENG8 LGALS1 LGALS3BP LINGO1 LMAN2 LMBR1L LMNA LMNB2 LONP1 LOXL2 LPAR2 LPCAT1 LPIN1 LRFN4 LRP1 LRP4 LRP5 LRRC37A LRRC37A2 LRRC4B LRRC59 LRRC75B LRRD1 LSM14A LTBP3 LTBP4 LUC7L LUC7L2 LY6E LZTR1 MACF1 MAGED2 MAGED4 MAGED4B MAMLD1 MAN1B1 MAN2A2 MAP1B MAP2K7 MAP3K4 MAPK12 MAPK15 MAPK8IP3 MARCKSL1 MARF1 MARK3 MAST1 MAST2 MAT2A MATCAP1 MAX MAZ MBOAT7 MBTPS1 MCAM MCM3AP MCRS1 MDFI MDK MDM4 MED10 MED13L MED24 MEGF8 MEIS1 METTL26 MFGE8 MFN2 MGAT5B MGRN1 MICAL3 MICALL2 MIDEAS MIDN MIF MINK1 MKRN1 MLC1 MLEC MLLT6 MLST8 MLXIP MMP17 MMP2 MOGS MORF4L2 MOV10 MPG MRC2 MRPL16 MRPL55 MRPS26 MRTFA MSI1 MSMO1 MSN MT-ATP6 MT-ATP8 MT-CO3 MT-ND1 MT-ND3 MT-ND4 MT-ND5 MTA1 MTA2 MTCH1 MTF2 MTFP1 MTMR4 MTR MTSS2 MXD1 MYCN MYDGF MYO10 MYO18A MYO1B MYO9B MYRF NAB2 NACA NADSYN1 NAT10 NAT14 NCAM1 NCAN NCKAP5L NCKIPSD NCLN NCOR1 NCOR2 NCS1 NDRG1 NDRG2 NDRG4 NDUFA7 NDUFB7 NDUFS5 NEK6 NELFB NELFCD NES NFE2L1 NFIC NFIX NFRKB NIBAN2 NIPSNAP1 NISCH NKRF NLGN2 NME2 NME4 NOB1 NOL3 NOL4L NOMO1 NOMO2 NOMO3 NONO NOP56 NOP58 NOTCH1 NOTCH2 NOTCH3 NPDC1 NPIPA1 NPIPB5 NPM1 NR2F6 NRBP2 NRDC NRM NRN1 NSMF NSUN2 NT5C2 NT5C3A NUCB1 NUCLEOLIN NUMA1 NUMBL NUP153 NUP210 NUP50 OAZ1 OBSL1 OGA OGDH OGFR OGT OS9 OSBPL2 OST4 OVCA2 OXSR1 P3H3 P3H4 P4HA2 P4HB PABPC1 PABPN1 PACSIN2 PAGR1 PAM16 PAN3 PAQR6 PAXBP1 PCBP1 PCBP2 PCBP4 PCDHGC3 PCED1A PCIF1 PCOLCE PCOLCE2 PCSK1N PCSK6 PDCD11 PDCD5 PDE7A PDE8A PDGFA PDGFRA PDIA4 PDIA6 PDK3 PDLIM1 PDP1 PDZD4 PEBP1 PEDS1-UBE2V1 PER1 PFKFB4 PFKL PFKP PFN1 PGAM1 PGGHG PGK1 PHC1 PHC2 PHF19 PHF2 PHF21B PHLDB1 PHRF1 PI4KA PIAS2 PIEZO1 PIGT PIK3C2A PIK3R2 PIM3 PIP5K1A PIP5K1C PISD PITPNM2 PKD1 PKM PLBD2 PLCG1 PLD3 PLEC PLEKHA4 PLEKHG2 PLEKHH1 PLEKHH3 PLIN3 PLOD1 PLOD3 PLXNA1 PLXNA3 PLXNB1 PLXNB2 PLXNB3 PLXND1 PMP2 PMS2 PNRC1 PODXL PODXL2 POGZ POLD2 POLDIP2 POLG POLRMT POM121 POM121C POMGNT1 POP7 POR PPAN PPDPF PPFIA4 PPP1CA PPP1R14B PPP1R15A PPP1R16A PPP1R18 PPP1R9B PPP4R3A PPP6R2 PPP6R3 PPWD1 PRDX5 PRKCD PRKCSH PRKD2 PRKRIP1 PRMT1 PRPF3 PRPF6 PRPF8 PRR36 PRR7 PRRC2A PRRC2B PRRC2C PRRT2 PSAP PSMA7 PSMB7 PSMD13 PSMD4 PSMG3 PSRC1 PTBP1 PTK2 PTK7 PTMA PTMS PTN PTP4A3 PTPN12 PTPN13 PTPN23 PTPRF PTPRS PTPRZ1 PTTG1IP PUM1 PVR PXDN PXN PYGB PYGL QRICH1 QSOX2 R3HDM2 R3HDM4 RAB11B RAB1A RAB1B RAB4B RAB7A RABAC1 RAC1 RACK1 RAD52 RAD9A RAF1 RAI1 RALGDS RAN RANBP2 RANBP3 RANBP9 RARA RASA3 RASA4B RB1CC1 RBBP6 RBCK1 RBM10 RBM14 RBM33 RBM5 RBM6 RBMX2 RBPJ RCN3 RCOR3 RDH11 REEP2 REEP4 RELA REPIN1 REV3L RFC2 RGPD5 RGPD6 RGPD8 RGS10 RGS12 RGS16 RHBDF1 RHPN1 RIMKLB RNF10 RNF126 RNF157 RNF19A RNF213 RNF5 RNH1 ROBO1 RP9 RPL10A RPL13A RPL3 RPL4 RPL7A RPL8 RPLP0 RPN2 RPS10 RPS12 RPS16 RPS3 RPS6 RPS6KB1 RPS8 RRAS RRBP1 RSAD1 RSRC2 RTL8A RTL8C RTN4 RTN4R RUSF1 S100A11 SAFB2 SALL1 SAP25 SAPCD1 SARAF SBF1 SCAF11 SCAF8 SCAP SCARA3 SCARB1 SCARF2 SCD SCFD2 SCMH1 SCRIB SDC3 SDF2L1 SDF4 SEC16A SEC31A SEC61A1 SECISBP2L SELENON SEMA3A SEMA4B SEMA4C SERPINE1 SERPINF1 SERPINH1 SET SETD5 SETD6 SETDB1 SF3A2 SF3B5 SFMBT2 SGSH SGSM2 SGTA SHC1 SHC2 SHISA5 SHTN1 SIK3 SIL1 SIN3A SIN3B SIPA1L1 SIPA1L3 SLC12A4 SLC12A7 SLC20A1 SLC22A17 SLC25A23 SLC25A29 SLC25A32 SLC25A36 SLC25A37 SLC25A39 SLC26A6 SLC29A1 SLC29A2 SLC29A4 SLC2A1 SLC2A3 SLC2A4RG SLC35E2B SLC38A10 SLC39A1 SLC3A2 SLC43A1 SLC44A2 SLC4A2 SLC4A3 SLC5A2 SLC6A6 SLC6A8 SLC75A1 SLC7A5 SLCO4A1 SLIT1 SLITRK2 SLX1A SLX1B SMAD3 SMARCA1 SMARCA4 SMARCC2 SMARCD3 SMCHD1 SMG1 SMG5 SMN1 SMN2 SMO SMOC1 SMOX SMPD4 SMS SNAPC4 SNRNP200 SNRNP70 SNRPB SOCS3 SOD3 SOX10 SOX13 SOX2 SOX4 SPARC SPATS2 SPEG SPG21 SPINDOC SPPL2B SPRED2 SPTBN1 SPTBN2 SQLE SQSTM1 SREBF1 SREBF2 SREK1 SRGAP2 SRM SRP14 SRPK2 SRPRA SRRM1 SRRM2 SRRT SRSF1 SRSF11 SRSF2 SRSF5 SRSF6 SSBP3 SSBP4 STARD3 STARD9 STAU1 STIP1 STK11IP STK36 STMN3 STRADA STRAP STRN4 STUB1 STX10 STX16 STXBP1 SULF2 SULT1A4 SUMF2 SUMO1 SUN1 SURF4 SUZ12 SV2A SYMPK TAF15 TAF1C TAF1D TAGLN2 TAGLN3 TAPBP TBC1D14 TBC1D9B TBCB TBX1 TCEAL3 TCERG1 TCF20 TCF25 TCF3 TCF4 TCP1 TEAD3 TELO2 TENT4A TERF2IP TESK1 TFIP11 TGFB1 TGS1 THAP4 THOC2 TIMP1 TIMP2 TLK1 TLN1 TM9SF4 TMBIM6 TMED9 TMEM178A TMEM259 TMEM44 TMEM8B TMEM9 TMSB10 TMUB1 TNC TNFRSF10B TNFRSF1A TNIP1 TNK2 TNPO2 TNRC18 TNRC6A TNS2 TOB1 TOMM20 TP53 TPI1 TPM2 TPP1 TRA2A TRABD TRAF4 TRAF7 TRAK1 TRAP1 TRAPPC6A TRIB2 TRIM28 TRIO TRIR TRO TROAP TRPC4AP TRRAP TSC1 TSC22D4 TSEN54 TTC28 TTC3 TTYH3 TUBA1A TUBA1B TUBB TUBB2A TUBB2B TUBB3 TUBB6 TUBG1 TUBG2 TUBGCP6 TUFM TUG1 TULP3 TUT4 TXNIP TYK2 U2AF2 UAP1L1 UBA1 UBALD1 UBALD2 UBAP2L UBC UBE2G2 UBE2H UBE2O UBR5 UCHL1 ULK1 UNC13A UPF1 UPK3BL1 UQCRC1 URGCP USF1 USP10 USP11 USP22 USP32 USP34 USP36 USP5 USP54 USP7 UVSSA VCAN VDAC3 VEGFA VEGFB VEZT VGF VIM VKORC1 VMP1 VPS39 VPS51 VPS8 WASHC2C WBP1 WBP2 WDR43 WDR45B WDR54 WDR6 WDR74 WDR75 WDR90 WDR91 WIPI2 WSB1 XPO1 XPO6 XYLT2 YBX1 YEATS2 YJU2B YLPM1 YTHDF2 YWHAG YY1AP1 ZACN ZBTB17 ZBTB35 ZC3H15 ZC3H7A ZDHHC8 ZFP36L1 ZFP36L2 ZKSCAN1 ZMAT1 ZMIZ1 ZMIZ2 ZMYND8 ZNF12 ZNF121 ZNF146 ZNF160 ZNF276 ZNF292 ZNF3 ZNF316 ZNF317 ZNF395 ZNF410 ZNF449 ZNF462 ZNF532 ZNF609 ZNF638 ZNF76 ZNF827 ZNF862 ZSCAN18 ZSWIM6 ZSWIM8 ZYX
